Paper: PMC11395759
Source: Rummagene, which extracts columns of genes from supplementary tables. Genes are given as human symbols even where the study used another organism, and not in the table's order.

Column: BLOODA_ADV-2023-012360-mmc1.pdf-5-Gene_Name
Genes (15): ACSL1, ACSS2, ACVRL1, ADAR, AKT1, AKT2, ALKBH5, AMBRA1, EIF4EBP1, TP53BP1, TUBA4A, UBQLN4, YWHAB, YWHAE, YWHAZ

Column: BLOODA_ADV-2023-012360-mmc1.pdf-6-AR
Genes (32): ACLY, ACTB, ANXA1, ANXA7, ARAF, ARID1A, ASNS, ATG3, ATG4B, ATG5, ATG7, ATM, ATP5F1A, ATP5PD, ATR, ATRX, AURKA, AURKB, AXL, BAD, BAK1, BAP1, BAX, BCL2, BCL2A1, BCL2L1, BCL2L11, BECN1, BID, CD276, CTNNB1, VTCN1

Column: BLOODA_ADV-2023-012360-mmc1.pdf-7-BRAF
Genes (35): ABL1, BRAF, BRCA1, BRD4, CA9, CANX, CASP3, CASP7, CASP8, CAV1, CD2, CD38, CD4, CD44, CD5, CD68, CD74, CDC25C, CDC6, CDH6, CDK1, CDK9, CDT1, CENPA, CGAS, CHD1L, CHEK1, DPP4, ITGA2, ITGB1, L1CAM, MS4A1, PECAM1, PTPRC, TNFRSF4

Column: BLOODA_ADV-2023-012360-mmc1.pdf-8-CHEK2
Genes (38): BIRC3, CCNB1, CCND1, CCND3, CCNE1, CHEK2, CIITA, CLDN7, COG3, COL6A1, COX4I1, CRABP1, CRABP2, CREB1, CSK, DAPK1, DAPK2, DDB1, DDR1, DNM1L, DNMT1, DUSP4, DUSP6, DVL3, DYRK1B, E2F1, GJA1, JUN, KIT, LIG4, MET, MYC, NR2F2, POLG, PPIF, PTGS2, RAF1, RBBP8

Column: BLOODA_ADV-2023-012360-mmc1.pdf-9-EEF2
Genes (29): EEF2K, EGFR, EIF4E, EIF4G1, ELK1, ENO1, ENO2, ENY2, EPHA2, ERBB2, ERBB3, ERCC1, ERCC5, ESR1, ESRRA, ETS1, FABP5, FANCD2, FASN, FGF2, FGFR1, FGFR2, FLCN, FN1, FOLR1, MAPK7, MECOM, MUC1, PTK2

Column: BLOODA_ADV-2023-012360-mmc1.pdf-10-FOXO3
Genes (32): ERBB2, FOXO3, FRS2, FTO, G6PD, GAB2, GAPDH, GATA3, GATA6, GCLC, GCLM, GGPS1, GLI1, GLI3, GLS, GLUD1, GRB2, GRB7, GSK3B, GYS1, GZMB, H2AX, H2BC3, HES1, HIF1A, HK1, HK2, HSPA9, KAT2A, NR3C1, NRG1, TSC1

Column: BLOODA_ADV-2023-012360-mmc1.pdf-11-HC31
Genes (31): ARHGAP45, COPS5, H3-4, H3C1, HLA-DQA1, HLA-DRA, HNRNPK, HSPA1A, HSPB1, HSPD1, HUWE1, IDO1, IGF1R, IGF2BP3, IGFBP2, IGFBP3, IL6, INPP4B, INSR, IRF1, IRF3, IRS1, IRS2, JAG1, JAK2, KEAP1, LAD1, MAPK8, MAPK9, TRAP1, TRIM28

Column: BLOODA_ADV-2023-012360-mmc1.pdf-12-LCN2_1
Genes (35): BABAM1, ERRFI1, LDHA, LRP6, LYN, MACC1, MAP2K1, MAP2K2, MCL1, MDK, MDM2, METTL3, MFN1, MFN2, MIF, MITF, MKNK1, MLANA, MLH1, MLKL, MMP14, MMP2, MR1, MRAP, MSH2, MSH6, MSI2, MT-CO1, MTOR, MTSS1, MYH11, MYH9, NF2, PMEL, SLC16A3

Column: BLOODA_ADV-2023-012360-mmc1.pdf-13-PKMYT1
Genes (21): CDH2, CDKN1A, CDKN1B, CDKN2A, MAPK14, NAPSA, NDRG1, NDUFB4, NFE2L2, NOTCH1, NOTCH3, NQO1, NRAS, PAICS, PAK1, PAK4, POU5F1, RELA, RPS6KB1, SERPINE1, TP53

Column: BLOODA_ADV-2023-012360-mmc1.pdf-14-NA
Genes (31): CD274, CDH3, EIF2AK3, PARG, PARK7, PARP1, PAX6, PAX8, PCNA, PDCD1, PDCD4, PDK1, PDPK1, PEA15, PGM1, PHGDH, PHLPP1, PIK3CA, PIK3CB, PIK3R1, PIP4K2A, PIP4K2B, PKM, PLCG1, PLCG2, PLK1, PRKAR1A, PRKCA, PRKCD, PTCH1, PXN

Column: BLOODA_ADV-2023-012360-mmc1.pdf-15-AKT1S1
Genes (30): AKT1S1, BBC3, DLAT, PDHA1, PGR, PRC1, PREX1, PRMT1, PRMT5, PTEN, PTK2B, PTPN12, PYGB, PYGM, RAB11FIP1, RAB25, RAD17, RAD23A, RAD50, RAD51, RAF1, RB1, RBM15, RHEB, RICTOR, RIPK1, RIPK3, RPA2, RPTOR, RRM1

Column: BLOODA_ADV-2023-012360-mmc1.pdf-16-RPS6KA1
Genes (26): DIABLO, PTPN11, RPS6, RPS6KA1, S100A4, SCD, SDHA, SDHB, SFRP1, SGK1, SGK3, SHC1, SIRPA, SLC1A5, SLFN11, SMAD1, SMAD3, SMAD4, SNAI1, SOD1, SOD2, SOX17, SOX2, SOX7, SRC, SRSF1

Column: BLOODA_ADV-2023-012360-mmc1.pdf-17-STAT3
Genes (28): MAPT, NKX2-1, STAT3, STAT5A, STING1, STMN1, SYK, SYP, TACSTD2, TFAM, TFRC, TGM2, TIGAR, TNFRSF12A, TRIM24, TRIM25, TRIP13, TSC2, TUFM, TWIST1, TYRO3, UBAC1, ULK1, UQCRC2, UVRAG, VASP, WWTR1, ZEB1

Column: BLOODA_ADV-2023-012360-mmc1.pdf-18-VDAC1_Porin
Genes (12): ERCC4, VHL, WIPI1, WIPI2, WTAP, XIAP, XPA, XRCC1, YES1, YTHDF2, YTHDF3, ZAP70

Column: BLOODA_ADV-2023-012360-mmc1.pdf-18-VDAC1
Genes (18): ERCC4, KDR, VCL, VHL, WEE1, WIPI1, WIPI2, WTAP, XBP1, XIAP, XPA, XRCC1, YAP1, YBX1, YES1, YTHDF2, YTHDF3, ZAP70
